Paper: PMC9598276
Source: Rummagene, which extracts columns of genes from supplementary tables. Genes are given as human symbols even where the study used another organism, and not in the table's order.

Column: biomedicines-10-02348.nxml--Protein_Symbol
Caption: different proteins could be regulated by some of the miRNAs that showed differential expression (**Table 2**)  Genes previously related to KC that are potentially regulated by miRNAs whose levels appear altered in KC stromal cell exosomesACTN1FNDC3BNFIBSORL1TIMP3TNFZEB1
Genes (7): ZEB1 ACTN1 FNDC3B TNF SORL1 TIMP3 NFIB
